Source: Rummagene, which extracts columns of genes from supplementary tables. Genes are given as human symbols even where the study used another organism, and not in the table's order.

Genes (13): BARX2, BIRC2, CDKN3, EGFR, EGR3, MAP2K4, MTDH, PDCD4, PSAT1, PTEN, TFF1, VEGFA, ZIC4
Column: mmr-24-02-12222.nxml--Target
Caption: in different types of cancer will be discussed and the findings are summarized in **Table I**  Angiogenesis pathways in different types of cancerPVT1BARX2CDKN3PTENVEGFRGS3/VEGFSIX1/Cdc42/VEGFAALK1VEGF A/HMGA2VEGFAEGFRBIRC2TFF1PSAT1TNF-αEGR3ZIC4AEG-1MAP2K4PDCD4

Paper: PMC8223106
